Source: Rummagene, which extracts columns of genes from supplementary tables. Genes are given as human symbols even where the study used another organism, and not in the table's order.

Genes (20): ANKRD22, CAPN12, CHMP1B, CMYA5, CNTNAP3, HIPK3, KLC1, KRT14, MAS1L, OSR2, PRB3, RASAL1, RASGRP4, SCG5, SLC35G6, SLPI, TMEM121B, TRAF3IP3, WFDC13, ZNF879
Column: IMT2-3-e262-s001.xlsx-S1-Table_S1_Significant_genes_in_the_TWAS_analysis

Genes (6): KLC1, OSR2, RASGRP4, SLPI, TRAF3IP3, WFDC13
Column: IMT2-3-e262-s001.xlsx-S3-Table_S3_Results_of_colocalization_analysis_for_the_significant_genes

Genes (8): EHF, ELF1, ELK1, ELK4, FLI1, GABPA, REL, SPIB
Column: IMT2-3-e262-s001.xlsx-S5-Unnamed_1

Paper: PMC11683466
